Paper: PMC5158030
Source: Rummagene, which extracts columns of genes from supplementary tables. Genes are given as human symbols even where the study used another organism, and not in the table's order.

Column: pone.0168281.s004.xls-Sheet1-S3_Table_Genes_with_altered_methylation_and_expression_in_TET1_knockdown_Colo320DM_cells
Caption: with altered methylation and expression in TET1 knockdown cells (Fig F in S1 File, **S3 Table**)  Genes with altered methylation and expression in TET1 knockdown Colo320DM cells.(XLS)  Click here for additional data file
Genes (74): A1BG, ACTR3C, ADAMTSL2, ADM, ALDH5A1, AMIGO2, BMPER, BSN, C20orf141, CACNA1C, CATSPERT, CCDC68, CHCHD3, CHST11, CIBAR1, CLSTN2, DACH2, DDN, DUSP6, ELMOD1, ENTPD8, FAM111B, FOLH1, FUCA2, GAS2L2, GRB10, GRIK4, GRIP1, HAS2, HLA-B, HLA-C, HOXB2, HOXB8, HTATIP2, KCNV1, KHDC1, LHX2, LTK, MAPT, MCTP2, MOXD1, MSRA, MT1F, MYO5C, NUAK1, PAIP2B, PDE9A, PDGFRB, PLXNB1, PTN, RHOD, RIBC2, SAMD9, SLC29A4, SLC2A4, SNPH, SNX22, STON2, SUSD1, TCEAL7, TFAP2C, TMEM198, TMEM71, TRIM34, TRIM61, TRIM7, TSPAN33, TTC39A, VAX1, ZDHHC14, ZNF20, ZNF304, ZNF501, ZNF69
